Paper: PMC9932995
Gene lists read by software from the paper's tables and supplementary files (Rummagene). Names were converted to human gene symbols, whatever the organism studied; row order is not kept.

Column: mmc5.xlsx-50_candidate_negatively_selecte-Unnamed_6
Caption: at conserved positions (genomic evolutionary rate profiling GERP score > 4; n = 50; **Table S7**)  Table S7. Candidate negatively selected missense variants at conserved positions, related to Figure 4
Genes (49): HACD4 TYK2 ATAD5 SVEP1 PUS3 ZNF462 PPARA DNAAF10 LBP MYO7A TNRC6A OR2W3 LRRC36 MLH1 ABCB8 CHFR ALCAM ATXN1 TLR3 OSCP1 PIGB ADGRV1 CX3CR1 NBEAL2 ABCC3 IL23R SGCD SEMA5B NRAP DNAH9 XIRP2 ARMH4 ITSN2 PCDH15 RHOBTB3 USP31 C1S MROH2A ERCC6L2 AIFM2 COL10A1 DOCK6 NOL10 IQGAP2 TMEM214 ZFR PNPT1 CNNM1 DNAH10
